Source: Rummagene, which extracts columns of genes from supplementary tables. Genes are given as human symbols even where the study used another organism, and not in the table's order.

Genes (1419): NRG2 PTPRN2 ADCY9 TMEM192 ZCCHC7 TRIM54 STARD3 KLF12 SH2D6 VWA7 RINL ST3GAL1 TXN ITPRIP ELL SNN ALPK3 PIAS1 TBX15 DUSP29 EIPR1 ATP7B GSE1 MSI2 ACSL3 ADPRHL1 POR NSG1 PTPN1 CADM1 SLIT3 SRRT DENND2A ATP6V0E1 TIE1 YPEL2 SPATA24 KLHL29 ASB16 ADAM19 COPZ2 COQ10A TMEM242 AADACL4 LRIG1 SLFN12L DGKD DBNL RXRA HPCAL1 GJC1 WIPF3 ANK2 USP38 SNX21 DAPK2 BIN1 KDM3B MED24 SCAMP4 SLC25A4 PEBP4 IFT140 FAAH CUL1 DHX40 CXXC5 CHRNA7 PCSK7 SST CMYA5 TBC1D8 ZBTB6 MMRN2 PFKM DYNC2I1 USP2 ABLIM2 CRTC2 RRM2B FLRT2 ZNF827 SLC25A45 GABARAPL1 ASAH1 CPM MAGI3 SLC45A4 MCF2L2 RAMP1 PRRC2A SOX1 ABCC1 LAPTM4B ERN1 IGF1R PACS1 RFTN1 PRDM16 HSD17B12 NFIC PCIF1 COPS5 LZTS1 SLC5A6 DNAJC5G TAC4 SLC15A4 PTPRM PRKAG2 CDHR4 SPEN OTULIN CUX1 CENPM PTK2 FLVCR2 MYH7 TMEM101 EYA3 MIDN DYRK2 DCAF16 DYNC2I2 MAP7D1 FOXK1 LHPP SORL1 IFRD2 VTCN1 FHIP1A PSMA7 IFFO1 ST6GAL1 RERE SLC6A6 RBM19 ZNF513 RCC2 ARMC6 TSPAN1 MTMR2 F10 C17orf67 TRMT61A ZFR2 FBLN2 ARK2C CLIC6 MYOM2 CFAP61 RRAGD CREB5 HOOK3 HIPK2 CLEC11A MOCS1 ZBTB42 ZSCAN25 MAP4K2 RUFY1 VPS52 SAMM50 NOL3 FAM131B ARHGEF2 PERM1 RASGEF1A ADSL PLD5 CLEC2L ARID1B YWHAZ ZFP64 MYBPC3 SPATA2 GPR158 KCNK12 LRP5 FBXO3 IL17D ZNF672 CCDC28B PDE4B PARN SYNPO2L EPHB2 ADORA3 LRRC2 CLDN10 C12orf75 JCAD GET1 SLC1A3 FAM194C ENTPD6 DLL3 INO80 HCLS1 KLHL21 DDX39A ANKH GP1BA LLGL1 KLHL40 PGAP3 ABCA2 DGKZ IRF2 AFAP1 OBSCN KLF5 INPP5D MLXIP LDB3 INTS2 GMPR2 U2AF2 EIF2AK4 FARSA DGKG CABIN1 MYL5 NR3C1 FHL3 DPP9 PITPNA NFE2L1 MAGI2 A2M HSF2BP CDX1 PTCH2 PTPN3 ZNF213 MRPL33 RAPGEF4 DCLRE1A HOXA9 RARA MNMIP1 SNRNP200 BCL7B KLF6 ACSL1 SCAP CACNA2D3 PXDC1 TPCN1 ARPP19 KIDINS220 SLC31A2 SRFBP1 STMP1 PLPP7 NINJ2 KCNN3 PRR16 PLEKHF1 DYSF BLCAP REEP3 MFAP4 PPTC7 PRRX1 MRPL14 CDC25B RAB7A HENMT1 USP10 NT5C2 VEGFB SLC46A3 TOP3B POMGNT1 DHX30 KLHL6 MIEF2 ANKRD9 CMBL ZNF219 LGALS3BP AFDN COL4A2 ARVCF ING5 FARP1 PDLIM3 ZNF324 AQP2 FIGN PCGF5 SCARB1 SH3PXD2A VPREB3 AANAT PDK2 PDE4D TINCR CCDC81 ATP2A1 ANO7 PACSIN3 EFEMP2 AGPAT3 MEAF6 ARHGEF7 RGS3 GADL1 PPP3CA NECAP2 TRRAP GYG1 NR6A1 UBE2O TP53I11 FAM204A ZYG11A ATP4A TNRC18 GRAMD2A SAMD4A GBA1 FAM78A THSD4 METTL16 BEND7 TOB2 STK4 FAM193B LDLRAD4 TACC2 LPL SYPL2 RUSC1 MED25 FHL2 CELF1 POLR1A PPA1 LMNB2 RBM38 ITPK1 STK24 CFLAR B4GALT5 CDH16 DHPS ADCY2 CACNG6 FMC1-LUC7L2 TM6SF1 ZHX3 TRIP4 H4C4 NKIRAS1 CAMK2G MTTP CNNM4 MYBPC1 BICC1 PDE5A NASP LIMS2 EFR3A FAM219A SF1 PRMT7 RRAS2 PHRF1 BCAR3 KCNQ5 POLDIP3 SLC36A2 ZNF865 VGLL2 IQSEC1 PLCL2 SHISA4 NUP133 EGLN3 LIMCH1 SDCCAG8 PPP2R1A SRSF5 ZNF236 GGT7 GAMT HDAC4 TRIM14 CNNM2 PITPNM2 EHBP1L1 FOXG1 CYREN RBCK1 TEX2 GRM4 KIAA0232 SCN4A UNC13A TECPR2 PTH1R GOLT1A RCOR1 JUP ZMIZ1 KIZ LDHD EHMT1 SORBS1 CDC37 GPRC5C DAXX TRAK1 TFDP2 SLC25A11 MAP3K12 RPS6KL1 RPS6KB2 SSH1 TRMO IGSF9B PRCC LPP FA2H AGL TRAPPC12 NSUN4 CHGA SLC45A3 SRPK2 IQCH FSTL1 SLC22A3 PRDM14 NFYC ESYT2 ZNF549 RAI1 CACNA2D1 MYADML2 RILP ZFTRAF1 UQCRC1 TSC2 SF3A3 OSBP2 IL10 FCHO1 CSTPP1 PARPBP GPATCH8 ETV6 SLC29A1 TACC1 TNRC6A ELK4 RNF167 GARRE1 SMCO1 MYF5 LAMP1 ACSS2 LIMS1 NME4 ASB5 TBCD ZNF622 CAST TRIM55 CLK1 BCL7C ZC3H3 ACHE PPP3CB UNC79 FBXW11 ZFP1 TMEM131 VOPP1 DAB2IP UVSSA TPST2 MACROD1 ACTA1 NAPEPLD DCPS TUBGCP5 TOM1L1 NEURL1B TWF2 MSX2 VWA3B RAB37 GPA33 CRIM1 KLHDC4 SLC38A3 SP1 SECISBP2L TRIM16 TECR PRDM2 FBXO32 RASAL2 SLC25A37 ZBTB16 ANGPT4 AKAIN1 ERBB2 TSFM CDK5RAP1 ACSF2 SIK3 NCOA6 MBNL1 PYGM SENP6 EXOC4 HOOK1 CCDC57 MYOM3 CD274 TAFA2 CLIP1 PLIN4 CSK CDIP1 LHFPL4 SLC41A1 YWHAG HSPBAP1 B3GALNT2 ZNF287 TOM1L2 FABP7 ESRRG EEF1A2 LYL1 TNNI1 PATJ SLC22A23 CCDC63 HSPA2 BARHL2 RPN1 EVL CASKIN2 CAND2 ABCC12 TFR2 FANCC FLAD1 TNFAIP2 TUBGCP6 PRKD1 ITGB6 GRIP2 BTBD9 TMEM52B ANKRD50 MB PLAAT1 LRRC49 ITIH3 SLC7A11 UBR5 OGDH LY6G5C NOP58 LARP1 STX18 TCIRG1 ZNF692 PPM1L OTUD7B EXOC3L4 PER2 TMCO4 TAF3 H3C10 TMEM38B PINK1 AGER ARID5A REV1 PDGFC KAT5 TXNRD1 COQ8A ABCC4 TOLLIP WDR91 ZNF274 ADAMTS16 NDUFB10 WDR37 ZDHHC3 CCNI CACNB1 ST3GAL3 SYNPO GYS1 VPS50 MYEF2 CACNA1S PLEC COMMD1 PRLHR DTNA KATNAL2 NEK10 LSMEM2 RNF114 CCDC85C SACK1F VGLL4 NOTUM CIRBP PLAT SP8 ATP8A1 NFIX TSPAN4 DNM1 GRK5 GAS2 ARMC9 HPD FAM193A ADH5 EP400 SPATA21 MPC2 RNF11 P4HB GM2A ESR2 SYT1 TSPAN2 PIPOX H6PD GREB1 GADD45GIP1 RSBN1 METTL25B LYRM4 TEAD3 TRIM7 NIBAN2 EPS15L1 ANKRD11 TEAD1 ARHGAP12 HPN PACS2 THADA ITPKA PSMB5 FLNC ZNF362 RREB1 MSRB3 LAMA5 PBX1 LASP1 ABCC5 SSBP3 CTBP2 C2CD3 ASB2 ATP9B LPXN ZNF609 TSNARE1 GIPC2 EIF3G MLYCD MAN1C1 MUC4 SLN CSNK1E SHQ1 ASCC1 KYAT1 ANO10 VGF RPL3L PRPF8 HSPG2 CPTP ATCAY KEAP1 AGO2 OARD1 SSH2 CAPN10 RRP36 B4GALT2 ANKMY1 SHANK1 EGR4 HSPB8 PRKACA GLRA1 GJB6 PUM1 CCDC141 BACH1 UBE4B FYB2 RRAD UVRAG CAVIN1 PPT1 PRKCA NCK2 TUBB2B WSCD1 STOML1 CXCL12 CPNE9 PDE4C PPM1E PCID2 FABP3 PSMB1 TMEM201 HNF4G SESN1 RORC IP6K2 GXYLT1 MMACHC WDFY1 ARTN ALDOA BCL2L11 PCMTD1 NPHS1 CHP1 EML1 TCP11L2 USP24 TXNDC11 NEXN HMBS COG4 PFAS ELMOD3 STIM1 SERPINF1 KLHL30 PDZD2 PPARD SCGN TNIP1 CHFR TBX1 CCNYL1 UBXN11 ENAH G2E3 SH2B2 CEP85 APC NR2F2 KANSL2 GRB10 FAM120A SERBP1 CX3CR1 MKNK2 AUTS2 TAC3 MYO9B FAM110B SIPA1L3 SMIM8 TBX18 LZTS3 TMEM175 SACM1L MYOM1 ZNF250 PDGFA COA5 CST6 XPO7 ATP5IF1 PFKFB3 PWWP2B BAHCC1 FBXO31 RIF1 PRR14L TULP4 ENSA SH3GL1 ASAP3 UACA SVBP KLF15 ZDHHC7 CDK5RAP2 RPS6KA4 SLC61A1 C19orf12 CLASP1 SRL SPG11 CDC42BPB DSTYK SUCLG2 SMTN NRDE2 GOT1 DST BAG3 SLC38A10 USP13 LTBP4 NMD3 EPHA7 SMG6 ABCA4 PHF12 ZFAND4 TCF3 MFN2 SSR2 GANC STK3 FGF9 USP54 ABR JAKMIP3 KMT2D GARIN5A MAVS TRIO PBX4 TMEM135 PLEKHN1 IP6K3 SCAF11 NAA40 SGCA NCOR2 CAMK1G ITGAD GNG7 BAIAP2 FCN3 ADAMTS17 MPV17 NKAPD1 KIF1C PER3 MMP15 TAB1 IRX1 SNAP91 CACNA1D TPCN2 TLE2 SMYD4 DEAF1 KIAA2013 KLHDC3 AMBRA1 OSBPL8 AAK1 IPO13 TMEM8B MCRS1 DVL2 ZNF142 JPH1 DIP2C TUBA4A ACTN2 PYGO1 GRIA2 TBC1D2B AP1S1 ARL10 MAP3K20 CLPTM1L PACSIN1 GDNF MMP2 TMCC2 ZEB2 SRC YBX2 NLRX1 TRPM3 MTHFR KIAA1217 STRIP1 TICAM1 XIRP1 DLGAP4 IAH1 COPB1 MYO5A TRPM4 ZBTB49 PAX5 NRTN HRC NCOA4 DIXDC1 SPHK1 PCYT2 CLK4 SLC7A2 FOXN3 CALML6 B4GALT7 SLC35D2 EHD1 PPP1R8 MGA RSRP1 GPT2 BCAR1 RIPOR3 ZNF408 SORT1 LMO1 USP33 SRGAP3 SKOR2 NFATC1 DTNBP1 TNNT3 CIMIP2B UCKL1 LRRFIP1 CBFA2T3 L3HYPDH PNPLA7 PCDH9 NRAP KCND3 DNAAF9 MROH5 BRAP SKI JAK1 ARID1A SLC25A28 GLTP CTIF RFWD3 ZKSCAN1 TAF1B COMT RORA RANBP17 SIT1 TAS1R3 AUH LARGE1 RNF180 GCNT4 FAM53A PTP4A3 NUP88 CYB5R1 STIP1 VEGFA TTN IRAK2 NTHL1 FBXO42 CIZ1 RANGAP1 ABHD1 ATP2A2 CNOT7 CDH23 RAN SNX25 PDE8B DLAT DNAJC1 GTF3C1 CUTC MAP4 RALGAPA1 TTLL4 TIMM21 EDEM3 JDP2 AIFM2 CHTOP GPC5 BOLL PPP1R1A GFRA3 STXBP5L SFT2D3 CFAP107 MT1A ITIH5 GLUL MSGN1 TRIM27 RPS6KA2 DOC2A KCTD8 ARHGEF10L DLG1 PREPL SELENOM SLF2 TCF12 MGRN1 RNF150 ZNF423 KCNS1 MTUS1 USP12 BTG2 CD36 RBM5 PIM3 INPP5A SIL1 ATP11A MAD1L1 KLF10 TANGO6 MYO18A NFE2L2 RNF187 NDRG4 KLF14 USP36 AP2A2 TYW2 PTPN23 BPGM ZNF775 RASSF5 SH2D3A UNKL ABCF2 DIS3L2 FKBP5 ADGRB1 ADHFE1 IL1B SZRD1 ECHDC2 CIDEA TRAPPC9 RUNDC3A SPON2 PRKG1 ZBTB46 PDSS2 SLCO5A1 ARHGEF17 EGFLAM MPRIP KPNA3 B3GALT4 C1orf53 IGDCC3 PAFAH1B2 FAM181A EGFR GRM8 PCSK6 PIANP DES PLA2G15 ERP29 RHCG NMRK2 PKMYT1 PIK3C2B GYPC RBMS1 MYH9 CDK14 FGGY ELF1 UROC1 PPP4R3B FILIP1 CMSS1 TGFBI RPA1 AOPEP TBX21 HECTD4 TMEM11 SDE2 DLX4 SPOP KCMF1 FYCO1 FBLN5 SLC12A5 TSPAN9 TRIM15 RGS12 HMGCL HLTF PRR12 SH3D19 SYNPO2 PPP4C GRHL1 IL4I1 SRRM2 HOMER2 PHF1 SPATS2L CTSB JPH2 BACH2 GSTO2 ZCCHC2 ABTB2 PPP2R5C NOD1 ATXN1 NAB1 ZNF532 EHBP1 POM121L2 IKBKB FIP1L1 DUSP10 GPAA1 VCL SMTNL2 VDAC1 TRIM58 NXN PRDX3 MBP CATSPER4 SLC6A4 YEATS2 COBL MTERF4 ZBTB7A CAMK2D ALDH1A2 RNLS KDM2B ACO2 LRRC20 CLPB FZD7 NFATC3 MAP2K3 DUSP16 RBM45 INSM2 ZFHX3 DLK2 ADSS1 MYO16 FHOD1 JMJD1C SBF1 ROR1 CAMK2B MRTFA GALNT2 ZDBF2 EPHB1 TBX20 SLC43A2 EEPD1 PDLIM2 COL13A1 ZDHHC14 ZNF329 WIZ MICAL3 ASB15 ZNRF1 CRYGN TLN2 GGCX AKAP1 NIT2 GNB1L SMAD2 ARSG UBE2G1 LHFPL3 TAPT1 SLC44A2 KIAA0319L HCRTR1 ZBTB48 ZFP36 CCDC12 TSPAN15 SNX9 SLC1A4 MSRB1 CLK3 THAP7 FERMT3 SVIL ANKRD31 GLI2 TDRD7 GMPPB SNTB1 CPED1 SQSTM1 SNTA1 ENDOD1 NECTIN1 CRK FER1L6 SLCO3A1 TNRC6C CNOT6L TMEM116 ARHGAP35 TCTN1 TTC7B RRBP1 POLM ZMAT3 GORASP2 HOMER1 KIF13A MGAT4B SCN1B CUEDC1 KDM4B EEFSEC CRH FEZ2 U2SURP VSX2 NPHP4 NELFA LCOR SLC7A5 QTMAN BCL6B PDCD1LG2 SH3BP2 STK11 ZIK1 MED16 COG5 SIRT3 KAT6A CHIT1 VPS26B TAGLN PRIMA1 RILPL1 CASZ1 RIT1 LYRM2 NTNG2 SUSD6 MFGE8 RAF1 ADARB1 CCDC181 MEF2C SERGEF PLEKHM2 CHCHD6 TMEM181 RPTOR CYSTM1 AKAP9 RAD9A CENPV DENND1A NEK9 SPAG6 SLC20A2 PSKH1 RYR1 JARID2 KIF16B CHRNA3 NRXN3 RASEF MB21D2 CHRNA10 DCUN1D2 TOGARAM2 DIAPH1 ARPP21 PPCDC PTPRN PRKD2 TENT4A CYTH3 DAPK3 ART3 CCDC127 UBR4 KIF1B NR1D1 CCDC110 ZDHHC4 TPP2 NEU3 PSTPIP2 SLC49A4 TOM1 PPP1R10 TBC1D23 MYCBP2 ABCG1 AGAP1 PDE7A SUFU BRD2 UGP2 CCDC33 ANAPC2 DRC8 CRYBA4 FOXP4 PLAC8 TUBG2 TTC23 VPS13B MAP4K1 FOXO6 SYNM MYL7 MPDZ ANPEP MAPRE2 LAMTOR3 TBC1D4 OGDHL P2RY2 NCOA1 NKAIN3 CD81 RNF144A PLIN3 SUN1 CDCP1 ZNF800 CEP250 MAPK8IP3 AFF1 MYO19 REXO1 MGLL PDLIM5 TUFT1 AP2B1 NHERF2 TAMALIN AGAP3 SFXN5 CALB1 PCNT MAP3K5 ARHGAP26 VPS37B BTNL8 ADGRB2 MAN2A2 MEF2D CCT5 VPS35L KLHDC9 NEB PRAG1 FAAP20 CLCN1 CACNG1 CARS2 BSX BRD4 COLGALT2 NRP1 ASPH XKR6 KCNJ12 ARRB1 SEC23B RIMS3 TFIP11 ATP1A2 PPP6R2 MAFK ZHX2 TPM3 SMPD1 STAC3 GFAP CKM CFAP221 HIVEP3 RAD51B DNAAF5 KCNMA1 NDUFS4 LRRC8A
Column: ACEL-23-e13859-s001.xlsx-Supp_Table_3-Unnamed_4
Caption: association study (EWAS) meta‐analysis of age across 1251 samples from 16 independent cohorts (Table **S1**)  TableS1  Click here for additional data file

Genes (328): COX7C PDGFC PHB1 PPP1CC GOT2 ELP5 CCDC14 CYTH1 MRPS15 PRKAR2A ENO3 GPC4 CPTP ETS2 AR TUBG1 RAB7A CLINT1 YTHDC1 LSM10 MRPL12 MYLK4 AIFM1 EIF4E2 PTGR1 TBC1D7 AMIGO1 PTGES2 SCCPDH MGP HMBS WWP1 LTBP2 KCTD9 TMEM9B HIBCH SUPV3L1 SNX3 SYNPO2 DEXI RBM5 HCFC1R1 ETFRF1 RXRG NUCB1 ZSWIM8 FAM171A1 USP38 EXOSC7 XPO4 MYLIP IL17D GABPB2 CHCHD10 NDN COX10 PCBD1 ZNF438 PDE7B CHCHD4 SRSF11 PFKFB2 SNTA1 CISD1 FSD2 CMC2 MYLK3 ISOC2 NOSIP MAPRE3 PM20D2 GUCD1 NDUFA12 CCDC167 MAP2K4 SKAP2 PPP3R1 PGK1 SNF8 WIPI1 LPP MAPRE2 SLIT2 COQ10A LPIN1 ADO FBP2 PDLIM5 PWWP3B MRPL27 TP53INP2 ANXA1 TALDO1 UNC13C RBM23 CDC26 ZDHHC5 ATRAID CITED4 DAAM2 NXPE3 ALPK2 TRAK2 CLK4 COQ9 TMEM11 COL3A1 DHX32 ENTREP3 NT5C2 AK1 MRPL36 PPP1R14B SELENOM PRDX5 MKKS KBTBD2 MT1X EPB41L3 TRMT112 RALGAPA1 CLIC5 SLC7A6 GSTK1 PPP1R3A TPI1 MAN2A1 MAPK6 TEX2 MLF1 GRHPR VLDLR CHUK ACTC1 ZDHHC7 TFRC PREP HSPE1 TMEM147 CYC1 CA4 FBXO21 MAP3K7CL ATP1B4 CYP4X1 PSTPIP2 KAZALD1 LIMCH1 ZC3H7A PSMD8 CDO1 HNRNPM POLR2A DAPK2 C15orf61 AIMP2 PPTC7 PFKM ACSS1 HEXIM2 ATP2C1 FRAT2 HOXC10 EFEMP2 PARP1 PHKA1 ATP5MK SLC25A46 PRNP NDUFAF2 PLA2G4C ZFPM1 TMX2 ADI1 UBE2M RPP25L GLG1 TOMM40L HDAC11 PDE7A SMTNL2 FZD7 HAPSTR1 ZYG11B CCN2 TTL ASB2 HACD1 HMGN2 DLAT NDUFA6 DYNLT1 LGR5 MRPL13 SLC37A4 SLC25A12 RPRD2 IRS2 PHIP CMSS1 CCDC25 TMEM150A UBL4A CCDC28B ELOA EFEMP1 APOD RALY MINDY3 C6orf136 LGI1 FGGY CCM2 MLEC DNAJC13 CCND1 ALG3 TPM3 SNRNP70 SLC25A44 EPDR1 NOP16 DNPH1 ORAI1 NMNAT1 TIMMDC1 ALKBH7 UCHL3 SRSF5 C3orf18 COP1 LSM1 SP4 MRPL48 ENDOG ST6GALNAC2 FASTKD5 DMD HMGB2 STRADB C12orf75 LDAF1 HNRNPD FOXO3 NDUFB5 MMD NTAN1 SLC12A2 ZNF76 CCDC69 SELENOW GBP2 IFRD2 SSNA1 FAM50B PDLIM1 E2F3 MYOZ2 ECSIT NDRG2 TGFBR3 DUSP3 ENPP4 MT2A PIP4P2 ZNF518B NTPCR PKIA COX8A GRSF1 TSPAN7 ANAPC16 GPI RNF115 GLRX2 ECHDC2 SLC44A2 WSB1 MMADHC SYNGR1 ZNF415 ASB12 CTNNBIP1 XPC PRADC1 CCNYL1 CENPV EBAG9 ZNF32 UPF3A WDR77 MRPL34 JMJD8 NDUFA8 REV1 MYH7B NSMCE1 NECAB3 SCYL2 NARS1 ZDHHC16 APOO PLGRKT FEZ2 PPDPF PKM MTURN RFTN1 DESI1 USP54 TMEM245 ARPP21 ARL2BP PGAM2 ALDH1B1 SERPINF1 RPS6KA5 DIPK1A DERL1 HSPA2 CIRBP KIAA1217 CCDC6 RNF123 DENND5A ABCC5 RNF10 RBFOX2
Column: ACEL-23-e13859-s001.xlsx-Supp_Table_4-Unnamed_0
Caption: association study (EWAS) meta‐analysis of age across 1251 samples from 16 independent cohorts (Table **S1**)  TableS1  Click here for additional data file

Genes (62): ABCC5 PSTPIP2 HSPA2 ARPP21 MAPRE2 DAPK2 SYNPO2 SRSF5 NT5C2 COQ10A LPP PDLIM5 EFEMP2 CCNYL1 IFRD2 CMSS1 MAPRE3 SERPINF1 DLAT RALGAPA1 SLC7A6 PFKM KIAA1217 SNTA1 CCDC69 TPM3 CENPV LIMCH1 SMTNL2 RAB7A ASB2 RFTN1 PPTC7 PDGFC IL17D RBM5 TEX2 SSNA1 HMBS ANAPC16 CIRBP ZNF415 USP54 PDE7A REV1 FEZ2 SLC44A2 ECHDC2 CCDC28B CPTP FASTKD5 FZD7 USP38 TMEM11 ZDHHC7 C6orf136 PKIA FGGY MAN2A1 RNF123 C12orf75 CLK4
Column: ACEL-23-e13859-s001.xlsx-Spp_Table_5-Unnamed_0
Caption: association study (EWAS) meta‐analysis of age across 1251 samples from 16 independent cohorts (Table **S1**)  TableS1  Click here for additional data file

Paper: PMC10776126
